Paper: PMC6785977
Source: Rummagene, which extracts columns of genes from supplementary tables. Genes are given as human symbols even where the study used another organism, and not in the table's order.

Column: v1.xml-Table_1-Unnamed_3
Genes (6): APP, HTT, MAPT, PRNP, SNCA, SOD1
